Paper: PMC7674960
Source: Rummagene, which extracts columns of genes from supplementary tables. Genes are given as human symbols even where the study used another organism, and not in the table's order.

Column: fmed-07-583708.nxml--Unnamed_0
Caption: shown to prolong patients' life in a colorectal carcinoma Phase II clinical trial (102) (**Table 1**)  Clinical trials of macrophage-targeting agentsCD47CD40CSF1RCCR2IL1RaTLR4Stat3PI3KγBTK
Genes (6): BTK, CCR2, CD40, CD47, CSF1R, TLR4
